Paper: PMC10757143
Source: Rummagene, which extracts columns of genes from supplementary tables. Genes are given as human symbols even where the study used another organism, and not in the table's order.

Column: CAM4-12-21694-s001.docx-2-ID; CAM4-12-21694-s001.docx-2-Symbol
Caption: The importance score for the texture features was calculated, as shown in Figure **S1A**  Data S1  Click here for additional data file
Genes (52): LAMB1, TFF1, WFDC1, MMP16, S100A9, CTNND2, IFI16, FHIT, ABCC4, MMP1, CDK5R1, BMP4, ITGB4, GCNT1, RND3, TWIST1, POU5F1B, PTN, GDF15, EPHX3, CAV1, SIM2, BIRC5, F2RL3, MUC2, CCL2, SRPX, ITGB3, WIF1, FLNA, CXCL8, MMP26, MAL, FASN, BMP2, IL18, TRPM8, HSD17B1, CDKN2A, SRD5A2, MUC6, MSMB, REPS2, SNAI2, MAK, AMACR, SPP1, CCND2, VAV3, MYC, SLCO1B3, S100A8

Column: CAM4-12-21694-s001.docx-3-US_phenotype
Caption: The importance score for the texture features was calculated, as shown in Figure **S1A**  Data S1  Click here for additional data file
Genes (16): TWIST1, MAK, WIF1, PTN, AMACR, FHIT, CCND2, CAV1, RND3, LAMB1, SNAI2, MUC6, SRD5A2, SRPX, MMP16, FASN

Column: CAM4-12-21694-s001.docx-4-US_phenotype
Caption: The importance score for the texture features was calculated, as shown in Figure **S1A**  Data S1  Click here for additional data file
Genes (22): FASN, MYC, ITGB3, MAK, CDK5R1, AMACR, POU5F1B, BMP2, CAV1, RND3, SNAI2, SIM2, MMP16, CTNND2, BIRC5, SLCO1B3, SRD5A2, MAL, SRPX, PTN, GCNT1, LAMB1
